Paper: PMC7055504
Source: Rummagene, which extracts columns of genes from supplementary tables. Genes are given as human symbols even where the study used another organism, and not in the table's order.

Column: v1.xml-Table_1-Unnamed_0
Genes (5): CCL2, CXCL5, IL10, IL6R, TPO
